Paper: PMC11735650
Source: Rummagene, which extracts columns of genes from supplementary tables. Genes are given as human symbols even where the study used another organism, and not in the table's order.

Column: VCP-53-448.nxml-TABLE_2-Antibody_target; VCP-53-448.nxml-TABLE_3-Antigen
Genes (9): PTPRC, CD34, CD5, S100A9, CR2, CD4, CD14, MPO, CD8A
